Source: Rummagene, which extracts columns of genes from supplementary tables. Genes are given as human symbols even where the study used another organism, and not in the table's order.

Genes (80): ITM2C, PCCB, BANK1, COG3, ZNF622, FNBP4, XYLB, TMEM62, CUTA, PGRMC1, ZNF383, DNASE1, PSD4, ECE1, MBNL2, PARN, LRRK2, NOP16, RTTN, HMGCS2, ACAP1, MECOM, TBC1D8, NBPF20, PRKAG2, PIK3CG, SLC29A1, LDHB, ZGRF1, METTL25, DNTTIP2, DGKD, SLC38A5, CENPC, HNF1A, COPS3, APBB1IP, CLRN3, REC8, COPB2, CARD11, ZNF337, NUMB, REG1B, PSMD7, THBS1, TTYH3, DHX35, KDM5B, PTGES3, IPO7, NCKIPSD, IGSF9, FBXL20, PLAAT4, H1-5, PCCA, DACT1, SETD1B, TRIM22, SSB, PLCD3, SHH, LGALS2, ASPH, DNAI4, ISL1, FOXP2, ZFYVE28, INSR, PROM1, NDFIP2, ZNF318, GABBR1, ZSCAN25, MUC17, YAP1, LMAN1, CRBN, RNF169
Column: 41586_2022_5311_MOESM14_ESM.xlsx-Extended_Data_Fig_3a-Unnamed_17

Genes (167): TSG101, SPINT2, SPTSSA, RUVBL1, EHF, SPTBN1, TAB3, BTBD6, SHFL, PARN, TET3, RYBP, E2F5, RNF187, AP3M2, IFT54, IFRD1, CCDC22, EIF4ENIF1, KMT2D, SLC3A2, COL28A1, PLEKHA1, AMZ2, SERPINB5, ZNF107, DIP2A, RNF145, ELOC, OAS1, DYNC1LI1, C2CD3, SKA3, CAAP1, TCTN1, MAP3K7, IQSEC2, PAK1IP1, ACADVL, FKBP9, ZNF185, KLK7, NXPE1, MUC5B, CERK, OSBP, EML1, LSM3, TMC5, TCIM, UTRN, VILL, ZNF525, BTN2A1, AMN1, ITPR2, ARMCX1, SYNRG, CEP63, FLVCR2, GOPC, CENPU, RIN3, BCOR, ZSWIM1, ANKRD10, MIS18BP1, DHX36, PARP14, ARHGAP17, GPCPD1, GALNT8, CCL24, BRAF, KRCC1, RNF213, MAT2A, CEP170B, DHPS, PDCD7, TAOK1, PPP2R1A, MYO1D, TFF3, LZTR1, TOP2B, RNF138, LSR, RBM10, SMS, RETREG3, PTPN1, TM9SF3, PHKB, SYDE2, FCGR3A, SLC6A7, FBXW4, GGA3, RSPRY1, SMAGP, DENND2A, ZBTB40, USF2, SPDEF, ZNF627, NHS, PEAK1, ADPGK, SLC9A8, HGS, ANKRD17, PGRMC1, AGAP4, SACM1L, THOC6, EGFR, TOP2A, COX7A2L, AIMP2, UBE2E1, CCZ1, PCDHGA9, RAB31, MELK, MAN1A1, PLOD2, MTMR6, MOSPD2, VEZF1, DPP4, CACNB2, HLA-DQA1, PPARG, TPX2, NELFCD, CYLD, SNAPC3, TFG, UQCRFS1, CLCN2, SACS, WDR74, TMEM123, CHCHD1, OGT, SOX9, ZBTB7A, RUMY2, EP400, ECHDC1, NAA25, RIPK2, ZFTRAF1, RNF170, SLC9D1, SFT2D2, ASPH, NUCB1, SZRD1, BEX3, GRAMD4, CCSER2, RHOC, USP39, ROMO1, TKT
Column: 41586_2022_5311_MOESM14_ESM.xlsx-Extended_Data_Fig_3b-Unnamed_16

Genes (460): PLA2G4A, PARD6B, LYSMD3, ZNF181, FNDC1, MANEA, SERTAD2, RNASEL, RBM26, MLPH, EOLA1, SPATA6, INTS4, LRRC8B, ST6GALNAC6, TRAPPC6A, MAP4K1, CYP3A5, TLR4, CSTF3, SP110, PCDHGB7, CTSS, DDHD2, SCOC, ZNF33B, LEPR, TMLHE, HDGFL2, EML1, IQSEC1, NMI, ARHGDIB, ITGAM, PLXDC2, MARS2, SRSF8, EXPH5, GAS7, PAQR3, OTUD6B, GOLGA1, CYP2B6, ZNF431, HES6, FXYD5, INTS15, MMP15, RANBP17, ZNF789, FXYD3, BLNK, ZNF81, GGCX, CPED1, SLC44A4, THUMPD3, SRP9, PLEK2, POFUT3, MTMR9, RNF170, C11orf68, HSD17B7, SMIM15, ATG10, UTP23, CEP57L1, NCF2, TIMM8B, CD59, MOB1B, VIPR1, CYBB, ARRDC4, EIF1B, RDH14, PATJ, RELB, SLFN13, VCP, POMZP3, TTC13, KCTD9, CEP20, TFAM, TBC1D22B, SFXN3, KYAT3, GTF2H2, PHAX, DALRD3, CNIH1, KIAA1143, RIPK3, AKAP12, KCTD5, SLC35D1, EPHX1, GABRP, ABRAXAS1, ZNF17, AKR1E2, CD47, CPT1A, ZNF773, RPUSD4, CHP2, PFKFB4, GAS2, CFAP20, STRA6, SUSD1, CITED2, GLT8D2, CDIN1, BBS12, SREK1IP1, RNF213, PLCH1, FRMD5, SRD5A3, CEP83, CD69, TPST1, STYXL1, NPC1, IDNK, HMGXB4, MZT1, SCAI, EGLN3, SDR42E1, PRC1, C1D, RBM7, DHRSX, RHBDD2, BLTP2, BMP7, CEP44, PTPN21, WDR76, MUC5B, IPMK, ANAPC13, CIAPIN1, ACAP1, ZNF484, ZNF573, KIF27, ZNF22, FANCG, STRADB, P4HTM, CADPS, TRIM16, CAVIN2, BCL2L15, CDKN2AIP, TENT4B, SCNN1B, RWDD4, PPP1R3B, ANKRD22, GOLT1B, RBP2, TNFRSF11B, SPTSSA, NOC3L, ABHD18, CATSPER2, MLXIPL, PIK3CG, SLC38A6, INIP, TET1, UNC119B, CLDN1, GIMAP2, SLCO2A1, GNAQ, H3C7, ANAPC4, USP18, PBX4, TMEM128, CCDC18, RASSF6, CAMK2G, PRKCSH, CCDC174, MYNN, ZNF112, ARMH3, HFE, DCTN6, AP3M2, REPIN1, MYORG, TRAPPC1, ZNF544, ARID1A, TPH1, SELENOM, PPARA, FAM114A2, DDIAS, CHD4, EMC1, NCBP2, ANTXR1, CST7, CMBL, NFX1, PDE5A, FGD5, EPHX2, FABP2, ANKAR, PLAAT3, SH3BP1, NPIPB12, SUSD3, CEP70, RAB31, DNAH6, AKR1B10, BIRC6, SIRT2, PPP1R16B, CRYZL1, TRMT44, SETD9, XYLB, ACOT13, DDIT3, IQCK, UTP3, DDX31, KAZALD1, ANAPC15, PLS1, TIMM23B, EEF2KMT, ITGAE, ZCCHC8, NFKBIA, CHMP2B, MAP1LC3B, RAP1GAP, CHCHD6, PLEKHS1, TRNT1, MANBA, TENT5C, FOLR1, INPP1, TBC1D9, CD247, ZNF350, PCBD1, GK5, DHFR, PA2G4, ACVR1, ZFY, GYPC, HSD17B12, IL2RG, SUMF1, CFAP20DC, TSNARE1, MT1F, ANAPC10, DNAI4, SLC25A6, COQ10B, CRABP2, ZNF35, SDF2, ZNF25, CENPU, ATOSA, CLK3, SLC39A13, TBC1D13, SRPX2, PPP2R3C, RAB28, ABHD6, ADAT2, PTBP1, HSD17B14, PPIB, AOPEP, RAD51, GINM1, NTRK2, GPATCH2L, GRIPAP1, NARS2, GCNT1, ALOX5AP, STOM, RABL2B, CTNS, ZNF343, ABLIM2, FCGR2A, NXPE2, STING1, MACROD1, PHTF1, D2HGDH, SYDE2, AKR1B1, TSPAN9, BCAP31, NAPB, CDH11, APOL3, MTX3, REPS2, CAMK1D, SIKE1, MTMR14, ZWINT, DNAJB14, NR2C2AP, TNFSF10, AHR, ZNF774, SIK3, GTF2H3, SNX12, ST6GALNAC1, RBM3, TCEAL3, GATM, HSPBAP1, HSPB1, PRKACB, DGKA, DUOXA2, SCRIB, WDR20, SPINK4, APTX, STRIP2, CSGALNACT2, ALS2CL, UGCG, CNIH4, ZNF543, AKAP7, KRT9, DRAP1, NAAA, C6orf136, COMMD1, POP5, ALDH1A1, ELMOD2, ALCAM, MEIS3, CHI3L1, MYH7B, ITM2B, NUP35, KCNAB2, COQ5, PRKAR1B, DOCK4, RIMOC1, CHMP6, NAT1, NDUFAF2, MMAA, EMC3, NR1D2, H2AJ, ZNF480, GPHRA, PYROXD1, GLI3, PLEKHA2, GALC, SIDT1, OSBPL1A, CXCL14, NEIL3, AGAP4, PIWIL4, RBPMS, DPY19L1, DNAJC19, FBXO28, ZNF155, TRMO, H4C9, SLC25A30, DHCR7, ITGB2, BAIAP3, HAAO, MAK16, EGR1, SLF1, DNAJC16, TLR1, SLC35A5, HPS1, TRHDE, CREM, NOS2, LAMC1, EIF3C, PCGF1, REG1B, DCPS, ZNF699, CPNE5, POLR2E, SNRPB, BLOC1S6, BCO1, LXN, ILKAP, UBL5, ARMCX1, XK, RGS1, EFEMP2, MEGF9, TPK1, SOCS4, TRIM13, ACTMAP, RNF138, EXOSC1, ORMDL3, SAMD4A, OSGIN2, UCP2, TRIP6, TRAF3IP2, VWA5A, TMEM87A, PPIP5K1, ADCY7, B3GNT2, MFNG, TOM1, TMEM39A, DDR2, ZC3H13, SENP7, ANKS6, RASA2
Column: 41586_2022_5311_MOESM14_ESM.xlsx-Extended_Data_Fig_3c-Unnamed_9

Genes (163): SERINC2, ESYT1, SLC45A4, SLC39A7, UBE3A, GABBR1, HBA1, FUCA2, SDF2L1, SRI, SIN3B, ACSL5, MYH14, FAM120AOS, MAPK14, TADA2B, LMNB1, IPO13, APOO, YBX1, HBA2, CLDN3, HNRNPH2, ANXA2, SNX2, PRKG1, PSMB3, RETREG3, CTTNBP2NL, RUFY3, MAP2K1, DEF8, TFRC, SMIM22, MDC1, DENND6A, RFT1, HTATIP2, ESRRA, TMEM184B, ANXA1, TMEM258, SNRPA1, ZMYND8, PDP1, OCRL, CD74, METTL22, HMGCS2, EEPD1, CXCL8, NDUFC1, ZFYVE9, TOGARAM1, ARHGEF3, ASMTL, PRELID2, TRAPPC8, BLTP3B, HSP90AB1, SUV39H1, SEC11C, KAT5, MAN1B1, CYC1, MERTK, UBFD1, TRNT1, PPP2CB, AQP9, BNIP3, ADGRG1, BUD31, DDR1, HBB, RBBP8, NT5C, LMF2, CLTB, HMGXB4, COTL1, SLC24A1, CD164, COPS3, PDCD10, ETV3, ICAM1, ZC3H12A, GIPC2, JKAMP, ELP3, OPHN1, RIPK2, UBXN6, UBTD2, RBBP4, NFIC, GUCY2C, TEC, FLAD1, CWF19L2, NDE1, HMG20A, SHARPIN, KCTD9, CEP250, VILL, PHLDB3, STMP1, GGA2, SQLE, SCMH1, PDK4, ACVRL1, SLC75A1, HIVEP1, MAGI3, TRAPPC14, USP22, VWA5A, CPLANE1, NT5DC1, DOT1L, ACTL6A, STARD3NL, ANO8, ARFRP1, ZNF185, ZNF197, PRRC1, DHCR24, SIRT7, NR2C2AP, HMOX1, MKNK1, TMEM134, PNRC2, CD99, AGMAT, CLASP2, AREL1, VPS29, PDE4A, EXOSC8, GGCX, HPS5, MX1, PPARG, SETD1B, PROM1, GPD2, EXO1, USP32, NTPCR, MORC2, DDX46, GOLGA8A, CIZ1, WDFY3, TENT5A, EZH2, ISG20, PMS2
Column: 41586_2022_5311_MOESM14_ESM.xlsx-Extended_Data_Fig_3d-Unnamed_8

Genes (2326): UHRF2, AGR3, TOE1, H2BC5, ZNF283, SIPA1L3, H1-0, PAFAH1B2, EBP, CHKA, ZNF808, STARD7, DXO, KNL1, BCKDHB, AACS, HADH, CCNI, STS, RAB18, DUS1L, GFM1, LIAS, THBS3, SYNE1, PRNP, TNIP1, AKR1C3, S100A14, TTC27, NDUFB4, SBF1, PLEK, PHLDA1, CCP110, EMILIN2, DAGLB, CORO1B, CSAD, ZPR1, SPDL1, DHX36, BTBD3, ASAP3, KCNQ1, XPNPEP2, ANKS4B, BZW2, RAB14, TBP, DNAJB11, TBC1D1, SPATS2, ANTXR2, DNAJC6, SRFBP1, HAUS1, PSPC1, EIF4A2, RTF2, SNRNP40, ELOVL1, MMP14, NDUFB10, CEP44, GPR15LG, LMO7, DMAC2, AGTPBP1, SH3GLB1, CBLL1, HMGCS2, POLR2K, RETNLB, PRDM4, CCT4, WDR20, TNFRSF21, SEMA5A, SELENOT, GPHN, PHPT1, PRKAB1, NPEPPS, GALNT12, KIF1B, MCM3AP, ERP27, CENPN, MYO1E, PPP6R3, ZSWIM8, BTBD2, TRAF5, R3HDM2, PCNA, RFC3, RTN4, LSM3, HIP1R, OSMR, POLR1A, CIAO2A, ABCA7, CDC25B, GIT1, SRBD1, PHC3, METTL13, HACD2, RBBP6, UNC50, PACS2, M6PR, B4GALNT3, IFRD1, ANKRD17, ZNF587B, STK17B, ARHGDIA, GPA33, MACF1, BRCC3, PWP1, AKR1A1, SMCR8, RFX5, VILL, TTC21A, HNRNPL, GANC, LRRC41, NT5DC1, SPIDR, IFT57, RNF19B, GNA11, DOT1L, SLFN11, UTP20, ALDH1B1, TSLIG3B, PPP2R2A, CCND1, KRTCAP3, IDH1, VEZT, CUL4B, LSM8, GSPT1, EPB41L2, ZRANB2, PCNX3, FAR1, CSTF1, CLCA1, ABCD4, MIB1, CCNT1, FEZ2, CIT, POLR1B, MDK, ESYT2, EIF4G2, SCCPDH, ACP6, ARF1, IQSEC2, TMEM87A, SLC1A4, ACADS, PRELID1, CCDC90B, AKT2, HDAC1, CAPN5, CALR, XK, CDKN1B, DCAF7, ACADSB, HARS2, FUT2, HOOK1, NUSAP1, UBAP2L, HNF1A, DCAF6, ZNF384, HADHA, BNIP3, DLST, IARS1, COMMD1, LIPA, CKAP5, ITPKB, HSP90B1, RBM6, ZNF248, ENTPD4, ATPAF1, SPAG5, KIFC1, TRIM29, UBA5, CLDN3, FBL, KMT2A, MAP4K1, YARS1, NAP1L4, PTPRB, RNPEP, ADK, UBL7, EYA1, CCDC186, FAM91A1, ATF1, CD9, DDX1, AFMID, BMP2K, CDKL5, PRXL2A, PPARGC1B, NBN, GNPAT, TRPC4AP, ENSA, FBXO28, APTX, KDM1A, CHERP, BRAT1, H4C4, GPT2, TNIP2, AGPAT2, ZNF532, SKAP2, APPBP2, TOMM20, IL17RA, RGP1, CEP55, KLHL12, MCAT, LSM4, ELP1, TK1, SH3RF2, CDCA8, AHSA1, KIF16B, SELENOW, PCK2, HAT1, SHROOM3, H1-4, H2BC9, ARHGAP21, ME2, PPP1R12A, ZNF567, PRKDC, DNAJC10, CERT1, SLC35A5, TCP11L1, DDI2, MMP3, ENTPD2, LRP11, CDX2, H2AJ, RALGAPA2, ATG7, CARD10, ENTPD7, DNAJC5, SLCO4A1, CCNC, RNF34, LRP10, MAP3K6, TSPAN12, SDHA, ETHE1, ICE1, U2SURP, TRIM15, POLR3A, MAST4, TES, RPF2, GIT2, DNM1L, PPP1R13B, CAPZA1, S100A4, PSME1, DEAF1, UBXN4, TACO1, SH3GLB2, TRIM4, CHD6, PLEKHA5, ZWILCH, PDLIM5, ST6GALNAC1, YES1, CLTA, AKAP1, ABHD12, ENKD1, PABPC1, COPS4, RP9, ACOT9, HLA-A, TUBGCP5, ITGA6, DHPS, RBM25, BUB1, NSUN7, PPIP5K1, TBL3, ATP5IF1, TPM2, HEATR3, RAB4A, TRPM7, COL3A1, CIRBP, RPS6KA5, FEM1C, NSA2, HIVEP1, ZNF561, MLX, PPP2R5C, PRKACB, MTHFD1, COPS6, GPAT4, NSD1, CKMT1B, STAT5A, TUFM, HECTD4, KCTD21, SBF2, SENP5, CENPF, FUBP3, AKAP11, METTL15, HHAT, MAMDC4, MCCC2, NOSIP, BRD10, SKP2, MET, RCN1, SLIRP, UPF1, NAPRT, GEN1, SLC38A2, PCYT1A, TP53BP1, MUC17, PLK1, WDR45B, CCDC68, FAM120AOS, NAA35, SLC9A1, PYGL, CNOT10, HMG20A, BMP4, MZT1, POLE2, CETN2, MAGT1, CD2AP, GGPS1, EIF3I, JAG1, MBD6, CYBA, CD59, EIF1AD, RCC2, CHORDC1, SCML4, SLF2, FOXO3, PTPRD, CDK13, CEP78, FIG4, OTUD4, GCC2, COL9A2, GRPEL1, SUV39H1, ZNF155, GRN, CARM1, ZCCHC2, COQ6, TFIP11, C19orf44, PPP1R2, CD74, RDH10, CLCN7, ITM2B, EHD4, LYPLA1, TMEM41B, ADAM15, PANK1, CHD4, PIGZ, PM20D2, ABCE1, SMARCAL1, RBCK1, NDUFAF2, PDLIM1, H3C1, RB1, LTBR, USP15, STRN, RRAS2, NDRG1, MIEN1, PLCE1, SMCHD1, CMPK1, CMSS1, FAM171A1, ZFP64, KHK, AFG2A, TAGLN2, DCTN2, DNAJA1, TNK2, CRTAP, CAT, SRSF10, RCOR1, UBN1, TMCO4, RIOK2, HNRNPM, ZNF33A, SUCO, PMM2, CANX, WDR82, ARAP1, NIPAL1, R3HDM1, RINT1, SPICE1, RUVBL1, CTBP1, RALA, PLPP2, PPP1R15A, NDUFAF6, ACTL6A, DIAPH1, NDUFAF7, SLK, STAT5B, SPEN, PLEKHA7, KMT5A, TKFC, ZNF875, PEX16, HIPK1, LDHA, CASP8, HELZ, UTP18, PMPCB, INCENP, DGKH, CHP2, BORA, CAPRIN1, EIF4EBP1, ARF5, UNC13D, CCZ1, CRYBG2, XPO1, FOCAD, POLR2J, RRM1, TTC21B, COX7A2, HIBADH, XPO5, EHF, CLSPN, APEH, TAF1D, PSAP, EIF3M, IMP4, CDH13, PSMD14, EIF4E, PRSS3, PSMA4, RNF145, UPF2, TSC22D1, PDIA6, BHLHE40, FLOT2, FDPS, S100A10, KANSL1L, LARP4, POLDIP3, TFCP2L1, CPAP, ZNF862, COQ7, SPIRE2, WBP4, ILRUN, CPD, MED6, TM9SF4, FAM3D, XRN2, TOMM70, MVD, ATG4A, ABCC6, NXT2, RREB1, STXBP3, DYNLRB1, FBXO21, THOC1, ALDH6A1, VRK1, DLAT, TNFRSF10A, VARS1, BCL2L12, MLKL, RASL11A, TSC1, H2BC12, DHCR24, PARP10, TATDN1, PSMD7, SENP6, GOLT1B, ARF6, SDAD1, FABP5, RNMT, ZNF675, NOC2L, H4C5, FLII, CDK12, EPB41L1, H4C1, TMCO1, TAF15, TRIM22, FILIP1L, NDRG3, CCDC138, SKIL, MND1, BICRAL, PLCL2, KPNB1, ORC4, GSAP, RYBP, EIF3H, NGLY1, MAN2C1, ALG13, TRIM21, AFG3L2, RALGPS2, UBE2E1, NDUFS3, SRP9, EXOC4, PTPRE, NOP16, STK25, SINHCAF, RC3H1, ATP5MK, DAZAP1, MAPKAPK2, FLVCR2, FTH1, ARAP2, NECAB3, VPS13B, VPS35L, AFF1, DFFB, FN3K, TRPM4, PSMD13, UNK, EIPR1, PCNX1, AGR2, CD63, FUT6, KPNA2, BICDL2, MUC5B, GYG2, HMGCS1, MYADM, RAPGEFL1, IL4R, ZER1, SRPK1, ZNF799, TOP2B, TMEM59, ZRANB1, RACGAP1, SUPT6H, PRELID3B, ZNF189, AKR7A3, SEC16A, SKIC3, RAB5A, PPP1R21, MYRIP, DDX18, PTPN23, UTP14C, NDST1, SPTAN1, ULK3, HNRNPAB, NDUFA1, HAX1, GPAM, CD55, CYC1, CIAPIN1, MT1F, SASH1, KCTD3, SAMD8, MTRR, SLC67A1, PEX3, ARAF, HYCC2, SPG7, UBR3, ARL2BP, HMGB3, NDFIP1, DNPEP, FCGR3A, EXOC5, NT5DC2, PRCC, ABCF1, PSD4, MED4, SPDEF, ATG14, THBS1, DPF2, AP2B1, CSNK1G2, SFT2D1, NUDT4, GLOD4, ASAH1, TXNL4A, EMC10, SLC35E2B, PRPF19, ATP2A2, CPSF7, MARCKSL1, PCSK1, INO80D, PPTC7, BCKDK, PEBP1, FXYD5, COX7B, PPIB, DGKE, PER3, PFDN5, SCAF11, BAZ1B, EDRF1, EXO1, USP9X, CCDC9, ACTN4, ZNF678, ZFY, TGIF1, ANAPC10, PDCL, UBA3, RBM7, ANKS1A, CREB1, AP3M1, LRCH1, ZNF117, ZNF181, BST2, CCDC59, SOX4, SLC25A32, GMPPB, HDGF, ADAR, FBXW8, RAB11FIP1, BACE2, CEP83, OSBPL7, COL6A1, STAG1, PRIM2, SCYL2, DPM1, TXNDC17, BLTP1, GRSF1, BPTF, TNRC6A, KCNH8, CASP4, EPS8, ATAD5, SHKBP1, CACYBP, TSPAN13, PCDHB13, LIN9, ERAP2, KDM1B, SETD9, BAG3, ELP2, NUP188, USO1, PRRC2B, AVEN, ANKS6, MACROH2A1, PDCL3, XPO6, ARHGAP39, TIMM9, SRSF2, ADIRF, FCHO2, AP1B1, NAT10, CYB5R3, ABLIM1, RRP12, PLAAT3, EIF4B, RNF214, MACC1, RASEF, EBAG9, HK1, XIAP, PPP1R7, SRGAP2B, ILF3, DNAH1, ELMOD2, HDAC2, SEC63, CHD9, CCSER2, TFRC, DERA, KLHL28, CLDN15, SHPRH, SORBS3, PGAP6, MAP4K4, PRRC2A, C5, WDR3, ZBTB38, TNFAIP1, ATP2C1, TOGARAM1, TERF2, RMDN1, DNAJC11, ZNF674, TM9SF3, RAP1GDS1, TMEM237, DNAJB1, LZIC, APPL1, SYTL5, TMTC3, EIF3K, IER3, PHYKPL, MBIP, SNRNP200, GPRIN3, H3C10, LUC7L, SYAP1, PHF12, PTMS, STAMBP, TBC1D2, MGAT2, ADAM10, TMEM70, NKAP, AGK, WWP1, GLUL, SLC38A9, ZNF573, ZNF44, ZNF142, CDK6, FLYWCH1, PDE12, ACADVL, CDC20, H2AC20, MTA1, KHDC4, CLMN, MDM2, YWHAG, PRSS23, FBXO3, TOMM22, FARS2, MACROD1, KIN, HOMER1, DAD1, WWC1, ALG3, LDHB, CEP41, HSPA5, TRMU, AKAP8, PRPF38B, SAV1, SSR2, POLQ, PHF5A, HERC3, ELF1, CXXC5, DDOST, DPYSL2, ANXA4, SELENBP1, TMEM134, CTDP1, USP45, NT5C, TNS3, RB1CC1, NRXN2, ORC1, UBXN8, LMAN2, USP1, RABGAP1L, SMG7, PTGES2, CYP4F2, RAB2A, HBS1L, PAFAH1B1, OGDH, ATP7B, ADD3, SUB1, ABAT, FH, RPAP3, GGA2, CCM2, PSMB1, PIGH, GMCL1, ARHGEF38, ARL8A, IFIT2, FTL, TMOD3, TMSB10, PLCH1, ZNF770, LYN, HMGA1, RAD23A, FBXO7, UBA6, SMAD2, CHD7, CCT5, ZNF280D, MRPS33, TFAP4, STK4, ENAH, LMNB2, PIP5K1B, IFT25, TENT2, ALDH3A2, EDEM1, FASTKD3, MAOA, KARS1, WDR91, PLPBP, ARF4, PLBD2, GALNT8, ATP1B1, NTAN1, SNF8, TLK2, RAPH1, CTCF, ZHX1, SP3, FAF2, METTL5, MED28, SLC25A5, PIP5K1A, YBX1, GEMIN4, DNAJC3, CS, PLCB4, PTPA, RMI1, NT5E, FMN1, RRM2B, TMED10, NHP2, HSD17B10, DCP2, ECD, CCND2, SMAGP, COXFA4, TACC1, EARS2, MOSPD3, ACLY, CORO1C, CCDC34, MNAT1, PHF2, ISG20, EIF2AK4, DNAJC2, SMIM24, ORMDL2, APIP, DEK, HCFC1, ZNF3, MGME1, EDC4, SMPD4, RNF149, GTF2I, OSBPL1A, PALB2, USP38, NEDD1, HIPK2, PCF11, RAB10, ANXA11, TRPA1, MAPK8, IGF2BP2, LAMB1, TMX2, LRP4, GFUS, CTNNA1, C2orf72, OTUB1, HBA2, DENND4C, SLC35F5, SERPINH1, NOX1, NR1I2, USP34, S100A9, TMEM63A, SNX5, TRAFD1, DOCK11, AAMP, LSR, CHMP4B, CA12, EIF2AK1, ECH1, COL5A1, SH3BGRL, RFC4, LRRC47, RNF10, PMS1, GAPVD1, CARD11, ATP6V1B2, SNRPE, RPS6KC1, STIP1, DNAJB9, ACAA2, XBP1, DNMT1, ZNF592, CSDE1, NFASC, IRAG2, CIC, GTPBP6, ICE2, BCAS2, TMA7, TMF1, HIVEP2, VPS13A, SACK1B, UCP2, MED13, ITGB5, CDK4, IDH2, MAPKAPK5, TBCA, GPALPP1, ETS2, SCD, LRRC23, RHOT2, PI4KA, BROX, PDIA4, EEF1A1, PAF1, AGGF1, VRK2, UPRT, CDKL1, GALNT7, GATAD2A, ABCC1, BRD7, ANP32B, CNOT11, INIP, SGTB, ACP5, H2AC14, BUD31, PSMA5, GOLGB1, NCKIPSD, DNAJB12, ATAD1, CASP1, SUSD1, MRPS30, STMN1, FBXW7, PBRM1, FXR1, RHOBTB3, NARF, APOL6, RAC1, SEC22B, GMDS, TSEN2, TIGD1, RETREG3, PYGB, SLC7A11, FAM193A, CTSC, AP2A2, YIPF4, RPGRIP1L, NUMA1, DHFR, CELSR1, MAK16, NIPSNAP2, DNAJC15, CTPS2, ERO1B, SMG5, SPOPL, AP5M1, PSME4, SCAI, SNRPD2, KIF23, H2AC15, AXIN2, POP1, HMBOX1, ABI1, CDC6, H2BC17, NUCLEOLIN, RBL1, EIF2B5, SSR4, SCFD1, USP42, VASP, DAP3, MNT, CYP2S1, UQCRC2, MTRES1, MICALL1, RPRD1A, SULT1A1, ACSL3, FUT8, SETD2, TPX2, RBX1, ZSWIM6, WNK1, APP, SH3BP1, FOXA2, JMJD1C, SQOR, HMGN2, PKP2, FCHO1, TNFRSF11B, NUDT15, ANKRD36B, ACSM3, SGPL1, ADNP, GLRX5, TDP1, CDCP1, WSB2, MBOAT2, WTAP, PPIG, H2BC15, ZDHHC9, TRIM2, ARMC8, BOD1L1, CHD2, AP3M2, UBE2I, LONP1, DDX24, NUP43, DGKD, SERPINE2, ATL3, ERGIC3, CISD2, OVOL1, CDK2AP2, PQBP1, ADAT1, EIF4G1, EPG5, UBR7, MAPK8IP3, SERINC5, MRPS22, TNFRSF11A, ARPC5L, TCHH, EPCAM, ZNF778, SLC2A4, C9orf152, DIP2B, ALAS1, NDUFB5, TPCN2, NUP133, TTC3, MED25, UROD, KALRN, CHN2, HOXA10, RPUSD2, PLEC, APMAP, GTSE1, MTCH1, HYOU1, SLC9A8, FBXO25, DHX32, LEMD3, RANBP17, GTF3C2, TRA2A, CLTC, HMGA2, COL18A1, ABHD4, ZNF600, DCBLD1, UACA, ZNF552, MDH1, VPS11, KAZALD1, LGALS1, CNOT12, RHBDD2, ATP6V1E1, POGK, DAZAP2, CHEK2, SCAMP3, ERAP1, TEPSIN, TGOLN2, NASP, BBS7, UBAC2, ATP13A1, SNX27, UVRAG, IL32, TSPAN6, DCUN1D5, CNOT1, COL1A1, RNF43, TMPO, S100A11, NAA25, LMNB1, GRK2, SPINK1, SH3D19, ZFYVE21, SMC1A, ANO6, NELFCD, THAP4, PCDH1, CILK1, MED12, ERCC6L, PLK3, NR2C2AP, PSMG2, SNAP29, KLF3, AP2M1, COX4I1, NOA1, KAT2A, SRSF7, SLC17A5, ZSCAN25, UGGT1, MTREX, FHDC1, TIAL1, AMD1, NDUFB2, HNRNPDL, IMPDH1, CD99, PLEK2, MAPKBP1, HNRNPUL1, NET1, MIER1, CTSZ, ARFGEF1, TAF1, PARP1, TARS1, SHLD2, NDC80, MORF4L2, LIMCH1, KCNK1, LAD1, ESYT1, HR, CPNE5, PTPN22, SAP18, PLEKHG6, CAPG, DSTN, CCDC12, TOP1MT, COX7C, AURKA, THOC2, POLR3B, PCNP, MKS1, WASHC3, GSK3B, ACSL5, PABPN1, TBL1X, NAGLU, XPOT, TOX4, PARVA, ATXN7L3, MRE11, UCK2, H2BC14, MAPK13, PXN, RBM22, RNF103, SEMA6A, NFATC2, RYK, TOP1, DNTTIP1, PRR14L, VPS13D, SLC39A10, TMX4, TCIRG1, MRPS34, WDR7, ZNF212, OGA, MCM3, FUNDC2, YAE1, MOGAT3, CALHM6, AVL9, WIPI2, PGD, TRIO, TNRC18, MCM8, TBC1D14, SDCBP, RALGPS1, CNTRL, ZNF557, PAN3, AMPD3, ALMS1, VAMP7, HECW2, STK16, IL10RB, WDR48, PRPF8, GOLGA6L6, MAPK3, EPHA2, CLK4, RECQL4, DNAH3, HNRNPF, NFATC2IP, RMDN3, STIM1, ASPH, PCBP1, ALDOA, LNX2, WWOX, PIAS4, GALE, TWNK, DUSP16, DYNC2I1, ZNF69, ZNF487, ARHGAP35, RHOC, ZMYND8, H4C16, FUS, ZSWIM1, HNRNPR, CIB1, RNPS1, AMFR, RHEB, GPATCH11, PPM1B, METAP1, PPP1R10, RGPD8, STAP1, FASTKD4, MUS81, POLDIP2, AKAP9, MICAL1, PAFAH2, NT5C2, ATXN7L3B, AIP, XRN1, PSMF1, PA2G4, SGTA, BORCS5, SCNN1B, JAK1, ZNF26, KHDRBS1, GALK2, SLBP, BAZ2B, CCDC117, JTB, CEP72, PARP14, REPIN1, STAG2, TIMM17A, H4C9, SLC25A13, LFNG, TSPYL4, UBTF, RIF1, FLNA, TSPAN8, ZMYM4, KANSL2, LCN2, HSD17B4, SURF6, LRRC20, RPIA, RALGDS, METTL26, CKAP2L, LONRF1, CCDC22, UBB, SDF2, GOLPH3, PRPF4, CLP1, MPP7, ITPR2, ESD, IMPACT, CDK5, CDC37, ARHGEF5, GON4L, CCT2, FBXL17, BRD4, ACADM, SMAD9, MSN, PSMD8, NDUFS8, TMEM54, DIAPH2, KIAA0586, PPME1, SPINT2, TRAPPC1, VPS26B, UBE2H, PIP4K2B, RPGR, VPS26C, ZNF704, TYK2, TMEM248, EDEM2, GTF3A, ZDHHC2, PEX7, H2AC4, CLCC1, MAPRE1, AIMP1, RBMX2, KIF11, MIS18BP1, TBCK, USP5, POC1A, PON2, CUL5, USP30, RPAP1, IFNGR2, GLRX3, COQ2, LRATD1, CSTB, PPP6C, GGA1, BTBD10, HSPH1, LTA4H, CSTF2, CMTM6, CYSTM1, CARD16, CLPX, OPA1, ZNF721, EP300, UBE2E3, XPNPEP3, OXA1L, UBR2, TCEA1, NUP93, EPS15, NBEAL2, PSMD11, MRTFA, ACO2, DLD, GCLM, PEX6, ZNF35, USP22, SEC11C, ZNF79, DDX42, INTS4, NEIL3, RCL1, MTFR2, NOP9, PKD1L1, TMEM184C, SGO2, SCAP, FAM162A, SYPL1, SNX1, MAML1, SLF1, DUSP6, ANKRD46, PWWP2A, CDK1, GALNT11, CMTM4, DNAJC7, HSPB1, ANK3, MED13L, OSTM1, EAPP, INTS13, TMEM106A, KDM2A, EFNB1, CDC5L, ATP11B, HADHB, SULT2B1, FABP2, ZBTB11, STARD3NL, CNOT4, CTBP2, CSNK2A2, ATP8A1, SMAD3, GSPT2, HMOX2, CPT1A, KAT6B, ABHD17C, ZBTB35, PAPSS2, CDC42BPB, FAM204A, NCOA6, UBA2, ARHGEF37, CCDC6, GOT2, KNTC1, ARSA, GPR107, BCL2L11, ZNF529, SNRPG, C9orf78, ESCO1, TMPRSS4, UBALD2, HNRNPA1, NCOA3, ARIH2, PRR5L, CCAR2, RIOX2, PRUNE2, UXS1, EPN2, TMX3, HNF4A, API5, CSNK1D, ZNF518A, B4GALT1, SLC9B2, ZNF585B, SLC2A1, SATB2, PMPCA, LGALS8, HSP90AB1, USP3, CEBPZOS, H3C3, MFN1, PSMC1, BAG6, SIN3B, GLE1, SUGP1, JPT2, MIA2, SETDB2, UBXN6, NAMPT, INPP5D, HTT, CHEK1, EEIG1, ATP1B3, ASF1A, GRB10, NTPCR, DOP1B, TBL1XR1, NSUN6, DHRS7, SMARCC2, TMEM131, OGT, LGALS3BP, SPRYD7, SENP2, GSTM4, FTO, REST, SEC13, ZNF292, SLC15A4, TSPAN15, NIPBL, SLC36A1, SEC24C, TMEM214, PPIF, DDX20, ZNF622, DYNC2LI1, GPI, GARNL3, SLC5A1, CENPV, PPARGC1A, COA3, COL1A2, WDR33, KHSRP, KDM3B, MSI2, ESRP1, NPIPB5, RECQL, PUF60, SULF1, GDF15, MACIR, ID2, TPP2, INTS12, NOP14, NUB1, ATP5PB, DROSHA, MFSD1, PYROXD1, SCARB1, PALLD, VTI1B, RPS6KA1, NEK3, EEPD1, IPPK, CIAO1, BUB3, SLC38A1, HOOK3, C1QBP, NOP56, HUNK, SCLT1, BAK1, ASH2L, PDZD8, TIMM50, SIDT2, CDX1, ZNF106, PSEN1, CLPTM1L, KITLG, RBM18, EPS8L2, SRSF6, E2F4, MCMBP, RTCA, ZNF207, BRCA2, EP400, DBF4, R3HCC1L, IDI1, TOM1L2, YLPM1, YIF1A, WWP2, PDCD10, CALM3, POMT1, PRKCI, KIF2C, C1orf122, SART1, TRAF3IP2, PRMT2, UBE3B, RUBCNL, GYS1, AMOT, PTPRK, NDUFV1, TTF2, NUP35, STAT1, ERP44, DNAJA4, STUB1, HELLS, CENPQ, ANXA2, H4C8, AK2, CSNK2A1, RRP9, PLSCR1, NPTN, HBEGF, RNF128, KMT2D, TUT4, SMIM20, CLIC1, SZRD1, IFT38, APOBEC3C, GOLPH3L, RBM17, TARBP2, BTNL8, ATP5F1B, FBXO38, PDIA3, PICALM, SEC23B, TCOF1, QDPR, CD81, CBFB, MRPL51, AGAP4, IRF8, GMFG, SESN1, UBE2C, COG7, SF1, TJP3, SCYL1, PABPC4, PEX19, SIN3A, DCTD, SNIP1, BMPR1A, SSRP1, PUDP, ATG10, MROH6, KIF20B, SRSF9, EXOSC1, JUP, MYB, TP53, SLC25A43, MYH14, SERPINB1, CPNE1, PPP3CA, UBE2K, CLUH, CCL24, ENOPH1, BCL2L15, SQSTM1, RALB, STX3, LSM6, PKM, ANKLE2, PKP4, SPARC, PRC1, DDC, SLC3A2, MFSD6, H2BC18, PLCB1, ATP6V0D1, GIPC2, TRPM2, P4HA1, PRPF40A, ELAVL1, EPHB4, NDUFS1, NBPF10, ELAPOR1, SLC25A1, ZDHHC20, TMEM164, H3C11, TNFRSF1A, PFDN2, ECPAS, FERMT1, TENT4B, TOP6BL, DSP, PFKFB3, ARHGEF28, CDH17, NDUFA10, TNFAIP2, FBP1, RRBP1, LGALS4, AEN, PPA1, DESI1, SGMS2, RTF1, CLNS1A, IQGAP1, LZTR1, NDUFA8, BRCA1, ZNF638, KIF3B, TFCP2, DOP1A, ECT2, UBE4A, GAREM1, KDM6A, PLPP5, VCL, EXOC6, DNASE1, PCNT, DDX23, MAGOH, AP3S1, TSNARE1, NNT, CAPNS1, ZNF714, TIMM13, AIFM1, ABR, FAS, KAT8, NPNT, NOP10, CDK19, DDX27, GNB1, MYO6, CDC40, TAOK1, ALG5, NRIP1, WAPL, NEO1, NOL10, DDRGK1, GK, MAP3K20, PSAT1, UBE2O, LYZ, GSTP1, FNBP4, LTAP1, MVP, AARS1, SLC24A1, ESRP2, ARID5B, RACK1, TRIM44, MYOF, PLIN3, MAP3K13, TRAK2, SRP54, GNPNAT1, NOLC1, EIF3B, MTF1, SIRT1, ADAM19, SPINK4, IWS1, CCNF, ACAT2, FGD6, SLC22A23, S100P, FKBP10, ANO1, HSPA2, SMNDC1, SEMA4B, ATP5PD, CARNMT1, NIT2, SELENOF, MYO1D, APH1A, MAN1B1, SASS6, FAM3B, PDS5B, ZNF800, TOM1, RIOX1, TPT1, PTPRA, TEX10, MPND, ATP6V1G1, RAP1A, PIK3CG, CCNQ, PAK4, SEPHS1, DCAF17, DUSP8, MYCBP2, TBC1D32, RABEP1, CYB5B, GPSM2, OSBP, SLC44A2, ELAC2, POLA1, LRIG2, H2AC12, MIDEAS, HSPD1, MAN2A1, AGFG2, CDIN1, NBAS, FAM13B, VPS25, KANK1, SPTBN1, BCO1, PPP2CA, H2AZ1, F8A1, PROSER1, TBC1D10B, VDR, IGF1R, MDH2, MYOM1, LIN7C, SLC25A25, ZNF317, SLC25A39, ATG13, ZFP36, RBM15B, CCDC43, LARP4B, EMP2, PRKAR2A, KRT9, ODC1, ADGRL1, HOXB13, AK9, STK24, MUC13, EFL1, PFKM, SAR1A, EMB, ITPRID2, RAN, SYTL2, CLIP2, TM2D3, CAPZA2, FARP1, SPG11, PSD3, RNF8, ATP6V0A2, AP1G1, AP1M2, MFHAS1, SLC8B1, PALS1, RAF1, PIAS1, STRAP, DDX3Y, STRBP, PRIMPOL, TM9SF2, TGS1, ZNF462, RESF1, KDM5C, IRAK4, SQLE, PPM1D, ESF1, TRAPPC10, CHTF8, RFK, IPO7, ZBED5, CLASRP, MICALL2, CTNNB1, SUPT7L, ZCCHC8, CNN2, RFC1, MAP4K3, PSMB4, H2AC8, CCNB1, MYO9A, TBCB, ZNF322, RBBP8, FBXL5, USP25, CHMP4C, PLXNB1, CAP1, CFAP97, ARFGAP2, CLSTN1, MAPK1, ALYREF, AURKB, NRBP1, VBP1, REPS1, STRN3, MPDU1, CNOT8, PRKACA, LRBA, HNRNPA3, NSMF, ATIC, DIP2A, PLCB3, SNX14, CXADR, TPRKB, UBQLN1, ATP5MC2, TMEM11, MCM2, SCARB2, TFR2, ANAPC2, ARHGAP32, TRAPPC12, FHIP2A, C1QB, BRWD1, RASAL2, NELFB, GUCY2C, CPE, RAP1GAP2, VTA1, TK2, WDR43, HERC4, SETD5, DYNC1H1, KHDRBS3, GTF3C5, URI1, ACBD3, CPSF1, ATP1A1, H3C8, RAB11FIP4, HSPA4L, HEATR1, LIMD1, SPRED1, JARID2, ASMTL, NDUFV3, PRKCSH, RAB35, TRIP11, SWAP70, RABGAP1, YWHAE, GRK6, H1-5, RAB22A, PLCG1, AAR2, GOLIM4, CYP4F12, MAT2B, AMN1, GNAS, KMT2C, OSBPL8, ACE2, YTHDC2, CCZ1B, ENC1, ZBP1, BLTP3A, PLXNB2, CHTOP, DDT, HNRNPH1, EIF3J, PIK3C2A, CYP4F3, RUFY1, HBB, REEP3, GCH1, CST3, PDHA1, ATP10D, SEMA3C, PHF11, PHIP, SRSF11, PPARG, TTK, SRRM2, MTPN, ZC3H7A, NUP107, GSR, MTMR1, USP11, LLGL2, HLTF, ANO7, TDRD3, UBAP2, TBC1D8B, TTPA, PLEKHA1, ANAPC13, MMAA, NUP205, RPF1, ATAD3B, USP37, SUCLA2, MEX3C, TRAF7, PRDM2, SMARCA2, GNL2, SF3B6, CCDC191, TTC39C, PPA2, ZNF337, LAP3, RABGGTB, SMIM26, KPNA1, PLS3, PTK2, FIS1, NXF1, CCT7, ZKSCAN8, DPAGT1, CXCL16, GTF2IRD1, UTP15, BNIP3L, MYLIP, SNX13, INPPL1, ATP13A2, MIA3, ERO1A, NDUFA6, PHB1, TRRAP, GPN1, SHOC2, B3GNT5
Column: 41586_2022_5311_MOESM14_ESM.xlsx-Extended_Data_Fig_3e-Unnamed_33

Paper: PMC9684078 (part 1 of 2)
